Paper: PMC4901326
Source: Rummagene, which extracts columns of genes from supplementary tables. Genes are given as human symbols even where the study used another organism, and not in the table's order.

Column: srep27545-s3.xls-Suppl_table_3_CNV_fisher_test-GENE_SYMBOL
Caption: Supplementary Table 3
Genes (20): KLHDC9, NECTIN4, ZNF217, ENSA, NIT1, MYC, ZBTB7B, ANKRD46, ADAM15, ERLIN2, MCL1, EFNA4, SLC45A3, PIK3C2B, BRF2, TRPS1, ZBTB10, PLEKHA6, CCND1, ERBB2

Column: srep27545-s2.xls-Suppl_table_2_mutation_fisher_t-GENE_SYMBOL
Caption: Supplementary Table 2
Genes (57): ICE1, PCLO, KMT2D, LRP1B, FAT4, KIAA1210, AHNAK2, KMT2C, SYNE1, RB1, RPGR, ATM, SPTA1, MYH9, ERBB2, AK9, PTEN, RYR2, FAT3, XIRP2, APC, TP53, HRNR, ATRX, TBX3, BLTP1, CHD4, MED12, FAT1, SPHKAP, DOCK11, AKAP9, CDH1, MAP2K4, FLG, ZFHX3, RELN, SCN10A, OBSCN, MAP3K1, NCOR1, F5, ANKRD12, PRKDC, NF1, RNF213, DMD, GATA3, NOTCH2, MXRA5, RUNX1, CBFB, PIK3CA, FOXA1, SPEN, ARID1A, RP1
